Paper: PMC9134943
Gene lists read by software from the paper's tables and supplementary files (Rummagene). Names were converted to human gene symbols, whatever the organism studied; row order is not kept.

Column: aging-14-204051-s001.xlsx-Sheet_1-Unnamed_1
Caption: Among all the differentially expressed genes (**Supplementary Table 1**)
Genes (259): ABHD14B ACTN2 ACVR1B ADCYAP1R1 AGO1 AGXT AKAP19 ALDH1L2 ANKRD62 ANKS1B ANOS1 APOB ARHGAP8 ARPIN-AP3S2 ARSI ASPRV1 ATP6V0E2 AZIN2 BCO1 BGN BSCL2 C12orf60 C1QTNF6 C2CD4A C5AR1 CAB39 CACNG4 CADM2 CATSPERZ CCDC152 CCL22 CCR7 CD70 CD74 CDC42EP5 CDH16 CDHR4 CDKN2AIP CDRT4 CDSN CEACAM5 CELF6 CFHR3 CHAC1 CHST5 CHURC1-FNTB CLN3 CMTM1 CORO7-PAM16 COXFA4L3 CP CSAG2 CSAG3 CXCL11 CYP2B6 CYP39A1 CYP4F11 CYP4X1 DACH1 DDC DEPTOR DLL1 DPP4 EGLN3 EML5 ENPP7 EPHA5 FAM151B FAM171A2 FAM217B FAM221B FBXO32 FGF19 FGF8 FKTN FRS2 FYB1 GALNT13 GATM GCNA GDPD4 GIPR GOLGA6B GREM1 GSG1L2 H1-5 H2AC4 H3C3 H3C7 H4C1 H4C2 HBA1 HBA2 HIPK1 HMGCLL1 HMOX1 HNF1A HOXC5 HOXD13 HRNR HS3ST3B1 HSD17B3 ID2 IDO2 IFI27 IFI44L IFI6 IFNE IL40 ILDR1 ISG15 ITGB7 KANK4 KCNJ16 KCNN3 KCNQ3 KEL KLHDC7A KLK7 KMO KRT13 LAD1 LCTL LEPROT LGI3 LHX5 LRCH2 LRRC32 LY6D MAB21L3 MALL MAMSTR MDM4 MFNG MINDY4B MMAA MMEL1 MRFAP1 MRGPRE MROH7 MS4A7 MSI1 MT1F MUC17 MXI1 MYB MYBPHL NCF2 NCR3 NDST2 NKX2-3 NODAL NOVA2 NPW NUPR1 OASL OR8D1 PADI2 PAK3 PAQR4 PAQR8 PAX2 PCDH1 PCDHA6 PCDHGA4 PCDHGA9 PCYT1B PDGFC PGAM2 PHACTR3 PINX1 PKD1L2 PKD2L2 PLD4 PLEKHH2 POU3F1 PRDM16 PRKCB PRR35 PRSS57 PRTN3 PSG1 PTAFR PTPN7 PVRIG RADIL RAPSN RBMS2 RBP7 RGS17 RHBDL3 RHEBL1 RHOXF1 RIPOR2 RNF152 ROBO4 RTP4 SCG3 SCN3A SDR42E1 SDSL SENP8 SERPINE3 SERTAD4 SH2D7 SH3BP1 SKA1 SLA2 SLC14A1 SLC16A7 SLC1A3 SLC24A2 SLC26A9 SLC2A4 SLC35D3 SLC6A2 SLC8A2 SMG8 SNX22 SORCS1 SPTB ST8SIA3 STK32A TACR3 TBX2 TCN1 TET1 TEX12 TGIF2-RAB5IF TGM4 TIGD4 TLE6 TMEM106A TMEM240 TMEM52B TMT1A TNNT2 TRIM32 TRIM73 TRPM5 TSHR TSPYL6 TSSK3 TSTD1 TTLL6 TTPAL TUBA3E TUBB4A UPK1B VWA3A WNT8B YPEL2 YTHDF3 ZHX1 ZNF17 ZNF177 ZNF48 ZNF551 ZNF709
